Source: Rummagene, which extracts columns of genes from supplementary tables. Genes are given as human symbols even where the study used another organism, and not in the table's order.

Genes (10): LMAN2, CSDE1, ACTR3, TPM3, CYTIP, TMBIM6, CDC42, GRK6, GRK2, USF2
Column: NIHMS773529-supplement-1.xlsx-SupTab7_ReferenceJunctions-Unnamed_1; NIHMS773529-supplement-1.xlsx-SupTab12_RefJunctionPrimers-Unnamed_1
Caption: training and test sets, at a ratio of 3:1 using the randomization function in **Microsoft Excel**

Genes (15): GBP2, ETV7, SCARF1, ANKRD22, SERPING1, FCGR1A, TAP1, STAT1, BATF2, GBP4, GBP5, APOL1, GBP1, TRAFD1, SEPTIN4
Column: NIHMS773529-supplement-1.xlsx-SupTab8_Signature_Junctions-Unnamed_1; NIHMS773529-supplement-1.xlsx-SupTab13_Signature_primers-Unnamed_1; NIHMS773529-supplement-1.xlsx-SupTab18_TBAssociations-Supplementary_Table_18_Genes_in_the_TB_risk_signature_and_known_associations_with_TB_and_or_relevant_functions; NIHMS773529-supplement-1.xlsx-SupTab22_CellTypes-Unnamed_1; NIHMS773529-supplement-1.xlsx-SupTab22_CellTypes-Unnamed_45
Caption: training and test sets, at a ratio of 3:1 using the randomization function in **Microsoft Excel**

Genes (25): USF2, SCARF1, TRAFD1, STAT1, GRK6, GBP1, LMAN2, TMBIM6, TPM3, APOL1, FCGR1A, ETV7, GBP5, GRK2, SEPTIN4, TAP1, CDC42, CYTIP, ANKRD22, CSDE1, GBP2, ACTR3, GBP4, SERPING1, BATF2
Column: NIHMS773529-supplement-1.xlsx-SupTab10_SignatureJunctionData-Unnamed_1; NIHMS773529-supplement-1.xlsx-SupTab11_TBRiskComputationSheet-Unnamed_2
Caption: training and test sets, at a ratio of 3:1 using the randomization function in **Microsoft Excel**

Paper: PMC5392204
